Paper: PMC2925531
Gene lists read by software from the paper's tables and supplementary files (Rummagene). Names were converted to human gene symbols, whatever the organism studied; row order is not kept.

Column: msb201052-df3.xls-Figure3-Figure_3_Cluster_heatmap_underlying_data; msb201052-df6.xls-Figure6-Figure_6_Data_underlying_cluster_heatmap_in_figure_6_The_last_columns_indicate_membership_in_clusters_for_tiers_9_21_45_88_199; msb201052-df5.xls-Figure5-Figure_5_Coordinates_of_Kinase_phosphatse_tree
Genes (436): CNP TAB1 OXSM THOC5 SPHK1 PANK2 BMPR1A DUSP22 PDK3 CDK13 ENTPD3 SMPD3 NUAK2 PIP5K1C SEPHS1 ORC4 PLD3 RYK SRC PDIA3 DUSP6 XYLB CSNK1E EIF2AK4 DUSP2 PPM1B PHPT1 PPM1J MAP2K3 PDE4B BMPR2 PLCD3 GNE GNB3 IRF6 ACP1 SNRK PLPP7 LRRN1 PDK4 MINK1 CAMK1G WHR1 MTMR3 EPHA7 PSKH1 ALDH18A1 ACVR1 AURKA IMPA2 SGK2 ENOPH1 MPP3 MASTL HOOK2 TNK2 TNIK PANK1 ITPKC WEE1 GDPD1 PRMT7 MAPK12 PPM1A PLCL2 PPP3CB PDE1B HOOK3 RPS6KB2 CENPP PINK1 TNK1 FOXM1 PASK CLK4 PPM1M CHUK PPM1D PPP1R15B PTPN4 KMT5A TESK2 MAPK10 IKBKB EGFR CAMK4 NEK7 EIF2AK1 MAPK13 SLC18A1 CD2 LMBR1 EYA3 MARK4 CLASP1 MAPK11 PIK3R1 TDP2 EPHB6 CSNK2B CDK9 PFKL SEPHS2 BMPR1B TEK PPP1CA MAPK14 CRKL STK3 LRRK1 PSTK CLK2 ZBTB20 PRKCI PNKP GAK MAP4K2 PIKFYVE FYN MAPK3 IP6K1 PPM1G DBF4 SLC38A10 MVK MAPKAPK5 PFKP PPP2CB CSNK2A2 SYK EDNRA BCKDK AK1 GPLD1 SBF1 TTC36 MKNK2 MAP3K19 CAMKK2 VANGL1 CDK16 SGK1 PLCG2 HACD2 MARK2 NLK PRKAB2 CDK18 PRPS2 NUP62 EYA2 RPS17 INPP5E PTK2 STK16 DUSP18 CTDP1 RIPK3 COASY MAP3K7 MTMR1 DGKA PKN1 MKRN2 GSK3B BRSK1 CSNK2A1 HK2 GRK3 LCK GDPD3 PTPN11 MAPK15 RPL7 CDKN3 MTMR6 CCT2 CDC14A CPNE3 CAMK1D DLGAP5 ARSG DGKG TAOK1 AURKB CAMKK1 MTMR7 FRK PIM2 DUSP16 HIPK2 PDE1C ABL2 CDKL3 IGF1R RSPO2 INPP5B PXK MTMR2 IP6K2 TMEM134 PLK1 PIP4K2C SLTM SGK3 DYRK3 BIK PTPN9 PDPK1 SCYL1 MAP3K3 PPP6C STK17B NT5M FN3K PDE6C ERBB2 PLK3 IRAK1 PIK3C3 DUSP15 TRIB1 PPP2CA RBSN TK1 OCRL PLPP2 RPS6KA2 MINPP1 EPHA4 PPM1F DUSP9 PRP4K PLPP1 KHK PTPRF EPHA2 HTATIP2 ACP2 CDK5R1 TIE1 GRK2 CDC14B HAVCR2 PLD2 RFK CERT1 PIP5K1A PAPSS1 IKBKE FGFR4 ADPGK CCL13 SMPD1 PTPMT1 ALDH7A1 CCL2 NAGK GDPD2 PAK4 PGAM1 PTPRD CCL4 NT5C3A KRT8 NT5C NEK3 CAMK2D CCR5 TIMM50 CDC7 SNW1 CMAS PKMYT1 SRPK1 SEC16A C3AR1 AXL PDGFRA PFKFB4 KDR PLD1 CIT PSMB7 G6PC1 FASTK PBK AKT2 PPEF2 CDK4 CAMK2A PTEN GLYAT CHKA DGKZ HEMK1 PPP4C DGCR2 PDE4A TSSK3 ACVRL1 ATP1A1 KLK3 CDK10 SPHK2 ENPP3 CDK17 GK2 AGK SGPP1 CLK3 NEK4 TPK1 DGKD DTYMK CKMT2 DNAJC5 LYN DYRK4 PIP5KL1 DUS1L PDK1 PRKCH HK3 CASK PPM1K CSK MAP4K4 RIPK4 FES ADK MOB4 NDUFB2 GCK CLK1 PPP5C LIMK2 SRPK2 PNCK PIP4K2B CHEK2 PRKACB TESK1 RORA RELA PDE4C PIM1 CSNK1D MAPK9 BRD2 MAPK1 MAP4K1 PDE8B CAMK2G DAPP1 ATP1A4 AK3 FGR PKLR GSK3A TRIB2 SBK1 EPHA8 ITPKA GRK5 VRK1 ZAP70 PLK4 PKN2 VRK2 GALK1 CILK1 STK38 PSPH CCND3 NANP RIPK1 TNPO1 NEK6 VANGL2 CDK20 BMX RPS6KA5 MAPK6 ACAD10 RPS6KA4 PLCB2 PPP3CA FGFR1 MAP2K5 PTP4A1 NRBP1 PPIP5K1 NRBP2 MPP2 PDXK ILK EFNA3 FLT1 TGFBR2 PPP6R2 PDE9A NADK PRKAB1 GDE1 RAF1 PRKACA DUSP3 CSNK1G2 CKS2 STC1 FCSK TEC ACP6 PKM RPS6KL1 DUSP10 PRKAG2 DGKQ ADCK1 SYNJ2 APEX1 PTPN13 MTMR14 NELL2 ENPP2 CDK7 RNMT PPP1CC MTOR PTPRA VRK3 CMPK1 HSPB8 STK38L PDGFRB

Column: msb201052.nxml--Symbol
Caption: and had been previously implicated in neuron development, neuritogenesis, axon elongation, or neuronal polarity. **Table I**  Known neural growth regulatorsAKT2CAMK1DCAMK1GCAMK2ACAMK2DCSKEGFRMAPK3MAPK1EPHA4EPHA7EPHA8ERBB2PTK2FESFGFR1FGFR4FRKFYNGSK3AGSK3BIGF1RILKMAPK9MAPK10MARK2MAP2K3MAP2K5ORC4LPAK4PDPK1PIK3R1PRKACAPRKACBPRKCHPRKCIRAF1BRSK1SRCCDK5R1MAPK14MAPK11MAPK13MAPK12PPP3CAPPP1CAPTENPTPRAPTPN11
Genes (49): MAPK14 EPHA8 CAMK2A GSK3B FRK PIK3R1 MAPK3 MAPK1 PRKCH MARK2 CAMK1D CAMK2D CDK5R1 GSK3A PPP1CA PRKACA BRSK1 SRC AKT2 ERBB2 FES EPHA7 MAPK11 CAMK1G FGFR1 ILK MAP2K3 FYN ORC4 MAPK13 PTEN EGFR PTPRA MAPK9 PTPN11 RAF1 MAPK12 PRKACB PTK2 PAK4 IGF1R PPP3CA EPHA4 MAP2K5 FGFR4 PRKCI CSK MAPK10 PDPK1

Column: msb201052-df7.xls-Figure7-Figure_7_Data_underlying_pathways
Genes (201): PLK1 CAMKK2 PDE1B MAP4K4 PDPK1 BMPR1B IKBKB PKM PDXK COASY MTOR CCL4 BMPR2 PDIA3 ORC4 RELA SRC MTMR7 CHUK ACP6 PIP4K2B NT5M EPHB6 PFKL PKLR OCRL ZAP70 RPL7 PIK3C3 FYN PRKACA RAF1 RPS6KA2 PRKACB CSNK2A2 HK2 INPP5E PPP3CA C3AR1 RPS6KA5 CDK4 PRKAB1 PFKFB4 PAK4 IKBKE LCK CHEK2 PSPH SPHK2 VANGL2 FN3K CDC7 MAP3K7 DTYMK DGKQ PLCD3 TGFBR2 PANK2 CMAS SEPHS2 DUSP3 AKT2 ERBB2 PDK1 GALK1 LYN MAPK13 GNB3 PPM1J IRAK1 MAP3K3 PHPT1 SPHK1 ALDH18A1 CAMK2A VANGL1 MKNK2 PRPS2 PLD2 CAMK2D PFKP EDNRA PAPSS1 RFK PLCB2 CCND3 DUSP10 PTK2 CHKA TK1 CSNK1E GSK3B MTMR2 MAPK11 CAMK4 ILK TAB1 MAP4K2 GPLD1 NLK PPP5C CCL13 DUSP2 CMPK1 CSK PPM1A DBF4 PRKCH SNW1 BMPR1A DUSP6 EPHA4 HK3 TEC PDE1C PPP2CA RPS6KB2 PIKFYVE MAPK9 MAPK14 IMPA2 PPM1B PDE4A IGF1R SMPD1 RIPK1 PGAM1 GRK3 ACVRL1 CCR5 PPP3CB DGKZ RPS6KA4 LIMK2 MAPKAPK5 PIP5K1C ITPKA ABL2 CSNK2B PRKAG2 ACP1 AK3 PKMYT1 ACP2 NT5C MVK PTEN GK2 MTMR1 SYNJ2 PLD1 NADK MAPK1 WEE1 PLPP2 EPHA2 PDE4B AGK CAMK2G CCL2 EPHA7 DUSP9 MAPK12 MAPK3 PTPN11 MTMR6 EGFR GCK CAMKK1 PDGFRB MAP4K1 CRKL RPS17 STK3 MAP2K3 KLK3 CD2 ENTPD3 PTPRF INPP5B KRT8 PDE9A PLPP1 CDC14A ALDH7A1 CSNK1D PRMT7 CDK7 CSNK2A1 ACVR1 TAOK1 CASK SEPHS1 CSNK1G2 PANK1 DGKA PDGFRA DUSP16 PDE8B MAPK10 CKMT2
